Paper: PMC3066632
Source: Rummagene, which extracts columns of genes from supplementary tables. Genes are given as human symbols even where the study used another organism, and not in the table's order.

Column: v1.xml-Table_2-Cytokine; v1.xml-Table_3-Cytokine
Genes (6): CXCL8, IL10, IL2, IL4, IL5, IL6
